Paper: PMC6470794
Source: Rummagene, which extracts columns of genes from supplementary tables. Genes are given as human symbols even where the study used another organism, and not in the table's order.

Column: sensors-19-01430.nxml--ID
Caption: emergency missions, the following seven impact factors are considered in setting the mission priority (**Table 1**)  Impact factors of mission priorityF1F2F3F4F5F6F7
Genes (5): ATP5PF, F2, F3, F5, F7
